Paper: PMC12650638
Source: Rummagene, which extracts columns of genes from supplementary tables. Genes are given as human symbols even where the study used another organism, and not in the table's order.

Column: biomedicines-13-02780.nxml-Table_4-Gene_Name
Genes (15): NQO1, PPIC, MYADM, ANXA3, ANXA10, RAVER1, CTSE, NDUFB11, FUBP3, S100A14, S100P, LAD1, LGALS3BP, CEACAM6, DHRS4
